Paper: PMC8821520
Gene lists read by software from the paper's tables and supplementary files (Rummagene). Names were converted to human gene symbols, whatever the organism studied; row order is not kept.

Column: DataSheet_1.docx-0-Gene
Caption: ILC2 ( Figures 1I, J ), while the frequencies of ILC2 was unchanged ( **Supplementary Figure 1D**)  Click here for additional data file
Genes (54): ABHD5 ARL4A BIRC3 BTN2A2 CAPN1 CCL5 CD58 CD83 CDK11B CFAP36 CHD3 CLNS1A COX6A1 CST7 CYC1 CYFIP2 CZIB DCAF1 DHRS7 DKC1 DPM3 DUT FCER1G FERRY3 FUT8 GON4L GPAA1 GPN3 GPR183 GZMA HERPUD1 HLA-DRA HOPX KLRF1 LEF1 LST1 MCRS1 MS4A1 NDUFAF5 NDUFS2 NEDD8 PEF1 PPIE PPOX PPP6R3 PSMA3 RGS1 RILPL2 S100A13 SPRY1 TGM2 TMED4 TMEM147 ZBTB20
